Paper: PMC9684530
Gene lists read by software from the paper's tables and supplementary files (Rummagene). Names were converted to human gene symbols, whatever the organism studied; row order is not kept.

Column: 41467_2022_34965_MOESM7_ESM.csv--The_82_genes_used_in_the_heatmap_in_Figure_3B
Caption: AML-related genes. We identified a set of 82 cancer and immune-related genes (Supplementary Data **3**)  Supplementary Data 3
Genes (81): ASXL2, BLNK, BMPR2, CBL, CCL23, CCL3, CCL5, CCR1, CCR5, CD14, CD1C, CD1D, CD22, CD4, CD86, CD8B, CEBPD, CSF1R, CSF2RA, CX3CR1, CXCL10, CXCL16, CXCR2, ETS1, FCER1G, FCGR2B, FCGR3A, FLI1, HDAC4, HDAC9, IFI30, IFNAR1, IGF2R, IKZF1, IL10RA, IL10RB, IL12RB1, IL12RB2, IL13RA1, IL16, IL17RA, IL1RN, IL2RB, IL31RA, IL4R, IL6R, IRF2, IRF8, ITGAL, ITGB2, JAK2, KAT6B, LTBR, MAPK1, MYC, NUP214, PML, POU2F2, PRKCD, PTPRJ, RAC2, RB1, RXRA, S100A10, SIRT6, SOCS3, SPIB, STAT2, STAT6, TLR1, TLR4, TLR7, TLR8, TNFRSF13C, TNFRSF1B, TNFSF10, TNFSF12, TNFSF13, TNFSF13B, TNFSF8, TP53
